Source: Rummagene, which extracts columns of genes from supplementary tables. Genes are given as human symbols even where the study used another organism, and not in the table's order.

Genes (2168): IL17RD, SERPINF2, CLIC5, BTG2, RALYL, BCAR3, FOXO1, KIF13A, ARHGEF7, PLSCR4, XYLT2, CD48, EPHA3, ADCY5, GSTM2, ALDH1B1, USP20, ITGB2, TBCD, TJP1, PPP4R4, PCBP4, LYN, TP73, CLEC11A, SSBP3, EPHB1, CHRNA2, EZH1, TRPC4, LFNG, LDB2, NOTCH4, SQSTM1, CPT2, CD4, RAI14, KCNE4, PRF1, PTN, NCALD, EHMT1, JAKMIP1, PPP1R1B, MLNR, CD80, GAS7, IKZF4, HDAC7, GAB1, ADPGK, FES, SHANK2, MTHFD1L, KCNS3, IDO2, NRG2, TAF4, RIMS2, ALDH7A1, RER1, PAPPA, POLR1A, IFFO1, FOXA1, GATA2, AQP1, ADRA1A, RAPGEF2, HLA-B, NLK, FBXL2, TNFRSF8, HNRNPM, FOXA3, PTPRA, SALL1, NCOA4, MRPS9, GALNT8, BACE2, DLL1, MALL, EBF1, ST3GAL4, PPP1R9A, HYAL1, RTN4, TLR10, PDAP1, BAZ1B, RAB5C, MIB1, UBR7, TPST1, TSPO, GNAO1, CEBPE, ACOX2, MDC1, RASGRF1, GLB1, AK2, PDLIM5, HAGH, RNF144B, SPTBN1, PDE1A, TUBA1C, ACSM5, ADAMTS5, TLR4, NHERF2, PDIA6, CNOT2, ZDHHC17, MAP1A, GET4, SOX5, ADAM10, CHST15, UBASH3B, VPS37B, PDXK, ADRA1B, HSPA8, ANK2, CHRM3, SCUBE3, TNXB, ADAP1, PDHX, SPEN, MMS19, ZMIZ1, GRIK3, CYFIP1, MUSK, RUNX2, APLNR, CANX, IL16, GDI2, PAX5, RHOJ, S1PR4, PRKCA, TAF7, ENOX1, LAMC2, TXNL4B, HEYL, ESR2, RPS6KC1, TUBB, PYGL, MYCBPAP, CD28, TGIF1, WT1, PLAGL2, BLVRA, HNF4A, NMI, MYLK, OTX1, C1S, MGST2, HLA-A, INPP4B, BRSK1, CBX4, NFIL3, CNTN1, SLC17A1, TICAM2, APBA2, CALML3, PRR14, NPAS2, CFDP1, AGER, MAP1B, TMEM216, POLR3D, MBP, HMGCS2, NFATC3, AGRN, TRIB3, MATK, COL26A1, CAMK4, DOK4, NMNAT1, TRAF2, FYN, PYGM, CYBA, ERN1, ZMYND11, TIE1, DDO, FBXL6, ALCAM, TICAM1, GNG7, TAP1, HERC3, FBXO44, PLOD3, TSC22D1, GDNF, RNF19A, UTS2B, TCF21, HLA-DOB, UBAC2, UBP1, CDH2, PFKFB3, FXYD1, PER2, LCP1, NUMA1, ADAM28, GNAI2, STON2, PTPRN, ABCB1, LYST, SPOCK1, AGO2, SOD3, ARPC1A, LAMA5, CYB5R3, C1QC, KRT5, CDK6, PTGER3, HOXD9, DOK7, AIRE, PDE8B, RGL2, SH2D2A, HLA-DPA1, SRSF1, ALDOB, FUT7, PTPN6, DES, CRADD, RELL1, SHANK3, KIDINS220, ABCF3, OSM, LDB1, FBF1, CD63, BEND7, VNN2, HLA-DOA, RGS6, CD22, CTDSP2, LMO3, POLR2I, KLHDC9, GRK6, GRB2, FBXO2, KRT7, GUCY2D, GCH1, DLC1, CDH16, MAGI2, CD82, LAMC1, NOP2, NGFR, PPCDC, HYAL2, NACA, MET, ATP6V0A4, DMTN, CD300E, DCTN1, RBP1, SOX9, IP6K2, MEF2C, IRS2, CDKN1A, FLII, UBA2, IL12RB2, RPH3AL, TRIO, SLIT2, APC, PTPRB, HLA-DMB, NEK9, LGALS2, COL5A1, NAPA, TRIP10, ASL, DROSHA, CYFIP2, HLA-C, NOD1, DCP1B, SLC25A4, IFITM1, DOCK8, PRKAG2, SMG5, IFNGR2, EIF2AK2, RPL7, CCDC158, LRRFIP1, LILRB2, BIRC5, EBI3, RASAL2, MYOCD, HABP2, MAP4K4, PPP2R5A, PER1, ZBTB7A, HGS, ERBB2, BMI1, WIPF2, ENO1, FAM131A, RECQL5, CYTIP, PDE6A, PIGC, PPFIA4, ELL2, BCKDHB, ACIN1, SLC12A9, RFC1, TRPC3, SRPK2, KMO, IDH2, TCF12, NR3C1, PIAS1, NLRP1, TBC1D5, RNF123, GP5, MAP3K11, TIMM44, CST7, ATP1A2, CHRNB2, RUVBL1, SH2B3, USP5, GSTA4, BCAR1, RGS14, PCOLCE, TADA3, GNA12, SND1, IL1B, ALOX5, CHRD, CYTH2, TNFSF13B, CSPG5, PODXL, HOXB6, GRAP2, ALDH3B1, RFC5, ITPR2, DPPA4, ITGAE, ATP1A1, STK39, RNF216, NFATC1, FBXL18, FHIT, CD36, LAIR1, SMAD3, GLRX, PDZD2, CD33, SEMA3A, OPCML, LSAMP, NPNT, IL6ST, COL8A1, EPN3, NPPC, KCNQ1, CLDN16, NUMB, NCK2, NPDC1, RIPK4, ELN, EIF3M, KPNA1, MX1, PLCD3, TSSK6, FAP, MLH1, COPS7B, ASIC2, HOXC4, KDM2A, SIGIRR, POU2F2, CCDC136, TSC2, SYN2, LSP1, BCL3, DNALI1, POR, FGFR3, SEPHS1, TGFBI, USH2A, SH3BP1, GSTO2, SPI1, KCNQ5, SH2B2, CAMKK2, TNNT2, LTBP3, SVIL, WNT2, LEPR, TGFB3, ABI3, DUSP1, DRD5, LEP, HCLS1, POP1, N4BP2, NT5C2, GNS, TOP2B, BAIAP2, FGFR2, PDE6G, MN1, PRDM2, UBR5, PHF21A, KCNJ10, SETD7, NDFIP2, GRM3, TFEB, NUMBL, PDE4B, PACS2, USHBP1, ALDH4A1, RYR1, KIAA0408, RASA3, LGALS8, CD5L, INPP5A, UBC, ALDH1A1, ZDHHC7, SYNGAP1, ANKRD6, SLC22A5, TOP1, CDA, MEFV, SMARCD3, DAXX, ACP5, TTR, ACTR3, BOK, ARHGEF3, ZNF689, PAK6, VTN, ANXA6, F12, RASIP1, CD7, SLC6A9, BHMT, TAF1D, GGT7, ITM2C, RHBDF1, CRYBB1, SUB1, KTN1, TSPYL4, AP3S2, DUSP14, OPRL1, ARF1, MAFF, ACTN3, MAML2, SKI, HMOX2, STK11, GRID1, ACO1, EHD3, BANK1, CLDN8, PEX11A, LPCAT1, NUDT3, ADCY3, SLC1A1, BNIP3L, PAK1, RPL23A, ITGAL, FZD5, DOK3, TIAM1, ACSL6, BMP1, CLDN1, PIK3R5, EFS, COL1A1, CHRNA4, PEX14, HDAC2, HLA-DMA, NR5A2, COL9A2, TRA2B, VPS13D, HTR3A, CYP19A1, NUCKS1, WIZ, MOB3B, HK1, PYCR1, RORB, SLC9A2, HSPG2, RAB3IP, SNRPD3, ANKS4B, VAV3, PRRG2, ZFHX3, GMPPB, EPAS1, CXCL2, KLF11, MAP2, DBF4, FAT1, DDC, ACSS2, CLMB, BMPR2, CHD3, PRKD1, BLK, DPYS, CCND1, SLAMF6, CLK2, ADAMTS4, BTRC, SLC34A1, WWP2, ACAP3, RADIL, FKBP4, FOXO3, GMPR, NFASC, CRHR2, SMURF1, MEGF6, PTTG1, ATP6V1B1, MAP4K1, SREK1, RARA, MVP, TCAP, DYNC1H1, CELSR2, TNFSF13, TMPRSS3, AKAP5, EXPH5, ZFP36, NCOA6, WHR1, NOSTRIN, MYOZ3, COL8A2, ARHGEF39, ACVR1, INPP5D, CADPS2, BRD7, CLDN4, FZD7, NUP98, PALLD, FKBP5, DLX2, UNC5A, ACTB, KIF1B, TPM1, LUC7L3, ATF6, MDFI, PTBP1, POLR2F, RAB11FIP1, ANP32A, TANC1, NR1I2, BOP1, PCYT2, ZNF83, PPL, IRF8, WIPI1, INHBA, KIF3B, CA12, CCNA2, GJA3, MGAT3, STK24, PTH1R, TAF15, JDP2, OXSR1, SFN, PTPRJ, SP140, FAABTP, DPYSL2, MORF4L1, SETDB1, PISD, SIGLEC12, KLC1, PPP1CC, COL2A1, BCR, RERE, HECW1, SCMH1, VAMP2, IER3, ARL15, GAK, TRIM27, CEBPG, E2F6, SCNM1, EFNA5, EVPL, COL25A1, HNF1A, ANXA11, BICD1, MAP3K5, PSTPIP1, WNK4, TXK, EXOC8, ARID1A, HIPK2, NPR1, RHOH, ADD3, UNC13D, SYNE1, ARL4D, OGG1, PSMA7, PEG3, PRKCB, AHNAK, ATF6B, GRIN2C, C3, KRT8, CXXC5, AFMID, RNF14, COMT, ACTA2, PAG1, PEBP4, TGFBR2, PKM, PRPH2, ANKRD11, CTNNBL1, ST3GAL3, TSPAN4, DOCK2, TNFSF11, AOC3, SDC2, CDIN1, ST3GAL1, GLI3, COPS4, FCRL3, HMGA2, APPL1, CDK2AP1, NEFL, DIDO1, MYOM2, SHANK1, GLS, CTNNBIP1, UBE2I, MED13L, E2F4, ACVR2B, NOS1, MSX2, NDC80, H6PD, ATP2B2, S100A9, CSK, TGFB2, CCR3, FEZ2, PPFIA3, KLF5, CSNK1D, MARK3, LY6E, PTHLH, IL1RAP, STAT1, ARHGEF2, SLC9A3, EHD2, NFE2L2, SIPA1L1, HIBADH, GRM1, DLGAP4, B3GNT5, PLCG1, INSRR, TRIM29, FGF1, MCC, NOTCH1, CD53, MYO1C, NID1, MZF1, GTF2A1, BRSK2, C2, CDR2, NFYC, AXL, ESRRG, NAT1, VCL, CBFA2T3, CNGB1, GFRA1, SP1, LINGO1, SFTPD, MUC4, CAMK2D, SS18L1, MPP3, PHYHIP, SSH1, IL1RN, CLNS1A, LRP2BP, MAP7, CRKL, ITGB5, ITSN1, POP7, B3GALT4, PDE4C, FOSL2, CNR1, ASCL2, KRT17, COG7, C19orf25, CHLSN, CTSB, ZC3H7A, LDB3, EDEM1, GRM7, PCSK5, SSTR3, PTK2, CYP2B6, MACF1, NAV2, SHBG, NSD1, EIF3H, MGST1, S100B, AKAP13, KAT5, CAPN1, ARHGEF10L, SLPI, NFKBIE, SGK2, CLP1, LITAF, ARG2, CD151, PPFIA2, CUL1, FAM178B, GABBR2, MTA3, THBS1, BUB1, SLC39A1, EGLN3, RPS6KA2, CMYA5, SGSH, AHRR, NRXN1, TOLLIP, NOS3, MAX, MAG, PLXNA1, HSPB2, KRAS, BNIP2, CD84, WDR5, KIF15, PDE9A, PXN, ETNK2, FMNL2, MAFK, COL18A1, CIAO1, NOTCH3, SH3RF3, EHD1, PDE10A, CDH5, ETV4, RGS7, IL15RA, CAMK2B, TMEM9, APBB1IP, BACE1, NLRP12, SERPINA3, CMTM3, ACLY, EPM2AIP1, PDE4D, CD2, GPLD1, COL3A1, GC, MGAT4C, DICER1, PAFAH1B3, HOXB9, PPP2R2D, FGF10, CAB39, MAPK4, AP3B1, COXFA4L2, RAB34, TAL1, KCTD5, LRP5, DMGDH, TRAF3IP2, ANTXR2, SSH2, TNFRSF1B, PTPRZ1, SORL1, RING1, PDE7B, TNFRSF11B, RYBP, VIPR2, TIAM2, EPB41L3, MAFG, NRBP1, ERCC4, NDRG1, LNX1, ZNF592, EHBP1, ZNF274, YLPM1, SIX3, CNTNAP2, DEDD2, GUCA2B, ESPN, CLK3, FBXL4, MAP2K3, PON2, CDH4, RDX, ENTPD6, SUMO3, GATA4, TRIP4, LHX9, PIWIL2, IKZF1, NGEF, PRKCH, MAVS, NRXN3, MBOAT2, SLC7A11, SPARCL1, ASAP2, TNFRSF12A, UBE2L6, FRS2, PKMYT1, CYP3A5, CD9, SMAD6, IGF2BP1, JAM3, IQGAP2, KCNA4, ROBO2, TNFAIP3, CYTH3, DCN, CD86, GTF2F2, NUP43, RFX2, NAGPA, CDH9, PRKAA1, MAP3K4, BCL2, LDLRAP1, SLC7A8, AKT3, GGA1, CCNT1, KLC2, SLC7A7, SH3BP5, SLC22A9, ACHE, NSMAF, EXOSC2, PDK2, RBKS, ESR1, YWHAH, THRB, DNMT3A, POLR3E, SHC1, NECAB2, KCNK3, SH3GLB2, LCK, BMPER, ALDH1A3, XRCC3, COL7A1, PIP4K2A, LRG1, RAB17, TBL3, ENTPD8, TK2, ATXN2, CLU, RPTOR, TEAD3, SEMA4D, DHCR24, PANK3, UBE2O, PIGX, CDC73, SRGN, LIG4, CD72, NTRK3, PKD2L1, CTSS, SLC3A1, SYTL1, NMT1, TNIP2, REST, ENG, RASSF1, ATXN1, CD6, SETMAR, CCDC88C, FCN1, SETD1B, ITGB7, ALPL, MAGI1, ETNK1, BTBD2, RGMA, PYY, SNRPF, TFEC, ARHGAP21, RAPGEF5, GABRD, TRAM1, CASP2, PAX6, RIPK1, UTRN, BIK, PYROXD1, UBE2R2, LTF, EPHA8, GALNT11, MKNK1, CAMK2G, ERF, MTHFD1, BMP7, DVL3, CNN3, NFKBIB, PFKL, CREBBP, TAB1, EXOC4, FZD4, RELN, MUC1, PRKCG, LY9, PUF60, EZH2, ITGAX, GLUL, AMPH, PTPN7, SYTL3, CCDC91, MAD2L1, SCRIB, DCTD, ABCC2, TFPI, ARAP1, ABTB2, DEGS1, ZMYND8, ARL8B, SMNDC1, NKIRAS1, PIK3CB, NTN1, MKNK2, TAX1BP1, CASP1, SHB, CDH8, EFNB2, EHMT2, LMO1, CDC25B, FUT8, IPO5, PTOV1, FAM124A, CCND2, PPP2R5C, KAT2A, NTRK1, SYNPO, GSE1, CYP2E1, S100A11, MYH9, IGF2, ZBTB38, CTTN, PER3, PTPRR, RIPK3, ACAP1, AP2A2, SLAMF1, SH3BP5L, XPNPEP1, AASS, HADHA, TDO2, RACGAP1, RPL36, DRG1, TRAF3IP3, ITGA3, DAG1, TCF7L2, ETS1, CRIPTO, VWA8, ERI3, MAPT, UBE2N, RTN4RL1, PRKCE, GRK5, HAVCR1, DTNA, ATP6V1H, IL1R1, KCNH1, SRC, MAP4K5, ARHGEF4, CAMP, CLEC3B, CUX1, MAP3K13, LIN7A, KRT15, GNAI1, MYO7A, STX2, SETD2, ARHGEF1, ZFPM1, ELL, DPYSL4, LAMA3, UCN3, DGKZ, HRK, LIMS2, P2RY12, NEDD9, UBE2E3, TEAD1, DPM2, RIN1, CPNE4, FSD1, F2R, SPARC, PLAU, ASCC2, SUCLG1, TMEM161A, SCN4A, CHMP4C, TNIP1, PDLIM1, KIF1A, TSHR, NLRP4, TNNT3, PRKAR1A, BMP2, FANCC, CLIC3, ANXA2, GSPT1, SLC6A3, ABI1, TNFRSF10C, NPHS2, DTYMK, CXADR, TPD52, CDCA3, KCNJ1, SLC15A2, SEL1L3, LIG1, STX16, PRNP, BEND5, TMEM11, SLC25A10, FOXP4, HDAC4, MAN1C1, COASY, NRP2, HIVEP3, COL13A1, ACSL3, CD247, APLP2, EPS8, C4BPA, GGT6, PHGDH, CTSD, SLC7A10, NR1H2, ALDH1A2, AXIN2, DIP2A, PPP1CA, G6PC1, GPS1, RXRA, ETV1, LST1, CD8A, TK1, BIRC6, PIK3CD, UNG, ARHGAP17, LEF1, ZBTB25, RBPMS, SNCAIP, PDCD6IP, FEZ1, RAPGEF1, FARP2, ALX1, SORBS2, DNM3, OAT, TSPYL1, MAML3, RAB40C, ABL1, APC2, CPM, NSF, MGAT4B, FLT1, EGFR, VAC14, BCAT1, GNG2, AJAP1, DEAF1, PLCB2, FNBP1L, PDE3A, CSNK2B, ITGA6, FGF7, FBN2, LILRB4, BAHCC1, ELF1, MYO1A, SNRK, STAT5A, CACNA1A, BSCL2, SPN, FOXC1, CRYAB, GALNT4, CTBP1, FXYD3, PPT2, ADAMTS1, LDHC, SNTG2, TALDO1, TRAK1, POLA2, DAPK2, CAP2, ATN1, CCR7, FZD1, XRCC5, MAPK12, TNRC6B, PURA, F2RL1, VSNL1, ITGA8, IFT140, CD14, NOS1AP, FRMD6, HOMER3, C9, INHA, CALD1, PEX6, BCL11A, CHFR, NOD2, OGDH, KCNN2, CDKL2, CACNB4, FLT4, TTF2, STMN1, RNF11, ANG, CDK3, PARP4, PDZK1, PTPN14, PFDN6, ANXA13, DDX5, NANOS1, KLHL1, ORAI2, TM4SF1, B2M, GAB2, SH2D3C, CRTC3, KIRREL3, DFFA, EIF2B5, RUNX1, SLC8A3, ASAP1, DDX39B, CBLB, CSTPP1, RAD9A, LDLR, ABAT, USP54, RIMS1, PUM1, GJB2, ASCC1, NPY, SGSM2, FCAR, ATG9A, ANKRD23, CCL28, SFTPA1, KSR2, WIPF1, NFIB, WWOX, FAM107A, NR0B2, TBXAS1, TAF12, NFIA, CARD11, THBS2, GRIK2, RCN1, AK5, ZBTB18, EPB41L1, LASP1, STK3, PPARD, SSBP2, SNX18, PCLO, TYK2, NR4A2, PAX9, THY1, HBP1, ACTN1, SH3YL1, DPP6, ST3GAL5, SIRPA, NEK6, TUB, HOXD4, CPT1C, PUM2, ADCY6, DLG5, CTNNA2, PACS1, CDH3, DAZAP2, F11, HRG, PITPNM3, SLC8A1, ADAM19, COL1A2, RPS6KA1, AMDHD1, EFEMP1, ATG10, CENPF, TACC2, DLGAP1, SLC4A8, MTMR2, PPP1R14A, HIF1A, KCNH2, NR2F1, PRRC2A, SCP2, OSTM1, ACVR2A, HSD17B12, CTDSP1, IGSF21, PPP4C, DCC, ALDOA, ZBTB16, CPAP, MAT2B, PDE2A, SYTL2, KCNJ3, TRIM54, PDZK1IP1, ASS1, NR1H4, PSMB8, PDLIM4, APBB2, FSHR, PTPRF, DFFB, FBLIM1, SGK3, LIMS1, COMMD3, VCAM1, SCN5A, NCS1, GNAI3, DST, CACNA1B, HUNK, KLRG1, NRXN2, LIFR, CP, IQGAP1, TLR1, CDYL, IL7R, FLNC, CPN1, TYMP, EVL, HCK, PGD, CUL9, ISYNA1, DNASE1, BMPR1B, EXD3, CASR, RORA, WDR77, GRM4, RAP1GDS1, GNAS, SQLE, GAD1, CAST, VAV2, LAPTM5, AMPD1, BMP4, GPATCH8, UBE2G1, EXTL3, CIITA, VASN, ATP6V1G2, IGF1R, SLC16A3, TMEM51, DPYD, CRMP1, BAG3, GPD2, KCNB2, SDCBP2, MSH2, PALS1, B4GALT3, LILRB1, TWIST1, TNNI3K, ETV6, SMPD3, RGS12, CACNA1C, LPAR1, KCNV1, LIMK1, SIRPB1, UBE2Z, ITPR1, PLA2G12B, BDH2, HSD17B4, LBR, TTF1, ACACA, CASP8, MLLT1, CASP10, RPH3A, ADORA1, SERPINB9, DOCK9, AGXT, DDIT3, GLYAT, TTC1, SNRPE, TCF7L1, CSF3R, LMNA, PACSIN1, MAP2K4, TNFRSF10A, TRIP6, EIF2AK1, MED1, MAP3K14, BOC, FGF5, CALCOCO2, PRCC, VPS4A, UBR1, DYRK2, RARG, RASL12, CUBN, NRP1, SLU7, STX3, PTPRU, CAMKK1, PLEK, CA4, ECE1, OBSCN, POLK, ACOX1, TRIM17, CD300LF, SDCBP, FXR2, GATM, ADAM12, IDUA, CBX7, PI4KB, SUFU, CDC42BPA, DYNC1I1, TRAM2, ARID1B, KCNJ15, LIPC, CTBP2, MT2A, EXOSC7, PPFIBP2, IL6R, C1orf35, HDAC1, SPATA20, TRERF1, PLAT, PDE6B, PFDN5, CD59, REM1, PTEN, MAPK11, ARHGAP1, HLA-E, LGALS3, BMPR1A, DAB2, RCC1, MYO9B, APOH, CHD6, PRKCD, EXT1, CYTH1, STX11, ARF6, ISG15, CDKN2A, ROR2, GRIP2, SERPINA1, SPHK2, CCNY, GSTM4, HSF1, KCNMA1, ITGB1, ASPH, SENP6, DYSF, HDAC3, SPAG9, TP53BP1, MCF2L, CARHSP1, ARPC1B, USH1C, TPO, GATA3, CNKSR1, VWA1, SSTR1, GZMB, SNX27, HGSNAT, WNT5B, PPP2R3A, SPOCK2, TAF1B, GNA11, CCL8, IGFBP3, NIN, TNR, ARHGAP15, ITK, TLR6, XPA, POU2AF1, PRLR, UPB1, MATN2, GTF2I, TNFRSF9, EMP3, PKP3, NFATC2, EIF4G1, DUSP5, SIX1, NFIC, MGAM, ENTPD4, HOXA9, ANKRD44, KCNB1, TLE3, CELF1, RRBP1, NET1, RAB8B, GABRB1, TP63, OMG, MLX, ITGAM, TNK1, SPTA1, MARK4, SPRY2, ATG4B, FLNB, EFNA2, RIN2, DOK1, HCFC1R1, GGT1, DAPK1, CYB5A, TG, KRT81, AKT2, TRAP1, KCNA3, AGPAT4, SYMPK, SLIT1, P4HA2, CDK11B, TGFB1I1, PCCA, PEMT, RAB1B, UNKL, RXRB, FPGS, S100A2, EPHB4, CRK, CRHR1, SLC22A11, ICAM3, HOXA10, SPRED2, SOCS3, FANCA, TRIM31, FGFR4, ACTC1, LATS2, DIAPH1, TNFRSF10B, KLF13, GYS1, NR2C2, S100A8, LAT, CD44, PRKACA, NAT8, KSR1, ORMDL3, ACTG1, GDF7, CCHCR1, KCNA1, ADORA2A, SAP30BP, TESC, DAAM1, IRX5, ALOX12, SRCIN1, VIM, LPXN, MECOM, SRGAP1, BDKRB2, HLA-DRA, STC2, MRI1, SOCS2, NEK7, LRP8, NDUFA13, FMOD, DMPK, ERRFI1, DLG4, CHTF18, WNK2, TFAP2A, COL4A2, KLHL42, IFI27, HES6, HOOK2, PTP4A3, NRCAM, TCL1A, HPCAL1, ACSL1, PAX8, PTPRM, SF3B1, XYLT1, CKMT2, PRKAR1B, STK25, BFAR, RGL4, DLX5, MTHFR, SMAD7, CDK2, SYNJ2, AGTRAP, ETS2, RASGRP1, CRY2, CSGALNACT1, NMNAT3, CAMK2A, AGK, DYRK1A, DERL1, DLG2, NLRP3, MPG, GDF6, BBC3, CLDN11, GRB10, MRPS6, GALNT2, QTGAL, NEDD4L, WNT5A, MAPK15, MYO10, NCAN, ZKSCAN7, SERTAD2, PANK4, ULK2, ETFB, CCL24, EIF3K, MAP3K3, ARMC7, ZNF250, STX1A, HSP90AA1, YBX3, TOX2, RAB6B, ERC2, EPHA4, LCLAT1, SLC35F6, NR2E3, PLA2G6, GLS2, SELPLG, GCK, RGS10, CACNB2, C1RL, POLR1D, GRIN2D, IRF2, ZNF473, DPYSL5, GABRB3, SLC4A4, CPT1B, PFKP, ANK3, DHX38, LCP2, LPP, PTP4A2, GRIN2B, NT5E, SPDEF, CNTFR, ARID3A, RAB11FIP4, EPB41L2, COL4A1, ZFPM2, MYH10, SLC12A4, ZYX, IRS1, ATP2A3, MYO18A, PHC2, HIPK3, FBN1, HNF4G, PRKG1, ITGB3, RTN1, YWHAZ, SFRP2, SHC2, KCNJ12, ALDH2, SMG7, IGFBP6, GRIN2A, KLF6, MAPK10, CENPA, STAP2, AXIN1, RAB25, LARP1, HDAC9, EREG, IL7, MAP6, STXBP6, IL4I1, TRIM8, RPLP1, HOXB7, RBPJ, CDC6, AGPAT3, ELF3, STAT3, HSD11B2, FRMD4B, COG1, CAPN2, PBX1, PI3, CBLC, GM2A, CFTR, NRIP1, CAMK1D, MBIP, NUP210, TNFRSF19, PROCA1, FGR, MED25, NCOR2, SLA, ZAP70, MTSS1, EML1, PRSS23, HLA-DPB1, ATF3, NCF4, EP300, ABLIM1, NNMT, NTRK2, MTHFS, SNAP25, HTATIP2, HMGCS1, BID, PBXIP1, TFCP2L1, BNC2, WNT7A, MAP1LC3A, VRK1, ENTPD1, RAB27A, AFF1, PDE6D, BMP6, LGALS1, UPF2, EDAR, PPP2CB, ACVRL1, ACVR1B, PACSIN3, ZFP64, HIP1, AMFR, OLFM2, RAB11FIP3, IL12A, PLD1, DOK2, CD81, MAZ, CA9, BPGM, ZHX3, SUCLG2, SOX13, HLA-DRB1, ANK1, NTF3, CDCP1, BCLAF1, SFTPA2, KCTD15, CSNK1G2, ASF1A, TSC1, FZD9, PRKAB1, ITPRIP, CDK14, PRKCZ, ANGPT1, PIK3R1, SREBF1, AFAP1, LIME1, MITF, CENPB, MAD1L1, DDB1, JAK3, KIF3C, TMED10, PFKFB2, SNX9, GRIP1, PRTN3, MAP3K8, NOXA1, AHR, PLEC, APLF, KALRN, CDH15, LTBP1, NCOA2, MCM7, ITPKB, PIK3CA, PPFIBP1, POLE, PLCD1, TBC1D1, SORBS3, CTNNA1, EPN1, VPS41, SGK1, TNFRSF4, FOXP2, VWF, CLASP1, SLC9A1, BIN1, CTNND2, CREB5, CADM1, LMTK2, IL4R, COMP, FGD6, MFAP4, PARP14, GSN, DUSP16, DLGAP2, UPP2, MMP16, JAM2, UPF1, SECTM1, FUT6, CACNB1, RAB11FIP5, CARD6, BCAN, ROBO1, GFAP, EPN2, NCF2, GATA6, FLI1, NR4A1, CNR2, VAMP8, SPP1, SORBS1, HDC, STXBP2, GIPC2, CTDSPL, TRAF3, KCNJ16, PPARG, ABCC9, TNS1, HNRNPH1, HDAC5, PDE11A, TOM1L1, GDF11, MTA1, KRT6A, NDE1, CCR10, MMP14, SERPINB1, B4GALT4, CPAMD8, TOM1L2, ALDH3B2, SLC22A4, TJP2, TGFB1, R3HDM2, PDCD6, FMN1, HLA-G, CNDP2, ALK, USP10, KCNJ8, TBL1XR1, L3MBTL1, RASD1, PARD3, KCNJ4, ITGA4, SLC1A5, AMHR2, MYO1E, ALDH3A1
Column: Table5.XLSX-KIRP-Gene_Symbol
Caption: Click here for additional data file

Genes (87): HSP90AA1, FCER1G, RACGAP1, HLA-DRA, HLA-DPA1, EFNB2, KIF15, FGR, SLA, LCK, DOCK2, GNB4, HLA-DQA1, XRCC3, EP300, COL4A2, SYK, PTPRB, JAK3, CD8A, TUBA1B, DOK3, ZAP70, LY86, WNT2, HCK, COL14A1, HLA-C, CD74, PKMYT1, BARD1, ALDH2, BRCA2, PLK1, SLA2, HLA-F, ITK, SLAMF1, CD6, PRC1, LCP2, PSTPIP1, IVD, MAD2L1, PRKCQ, CD86, LY9, TRAT1, SLAMF6, DBT, CD226, PPP1R16A, SIGLEC14, TP73, PSMB8, BUB1, IL2RB, MCM7, INPP5D, HLA-DOA, GNG2, PRKCB, GZMB, JAM3, KCNA3, ITGB2, IL16, CD247, C1QC, SCP2, AURKB, POLA2, RPLP1, COL4A1, GINS4, DCN, RRM2, PTTG1, CDKN2A, MSH2, TK1, GINS2, BUB1B, HLA-DPB1, CALR, TAP1, ARHGDIB
Column: Table5.XLSX-LIHC-Gene_Symbol
Caption: Click here for additional data file

Genes (731): PPP2R3A, THRA, CRY2, HOXB4, HSPB6, P2RX6, MED1, GSR, CELF1, ARHGAP26, CYFIP1, EMB, ROBO1, NCOA2, ISG15, IRF4, AP2A2, SP1, F11R, STX1A, EDNRB, BTG2, EVL, LEPR, RCC1, CPAMD8, WWOX, POMT2, PDE2A, EML1, JUP, DTNBP1, CDH2, TGFB1, SMARCA5, ANP32A, GRIA1, KLF7, EIF3G, NEDD9, DCC, MAN1C1, SF3B3, AGO2, PDE4B, NEFH, HERC1, ITGA6, MECOM, NR2F2, ELAVL4, KRT5, NRCAM, GUCY2D, SORBS2, MGAT4B, AP2B1, KDR, MAD2L1, GTF2E2, ACTA2, HGS, NFYC, OSBPL3, HBP1, DRD2, TNIP1, VWF, TSC22D4, ZBTB16, PKM, CAPN2, NEK9, GAL3ST4, AXIN2, NRP2, RUNX2, MAPK14, CACNA1C, MAD1L1, IKZF1, DLL1, MATN2, CST7, ITPKB, JAK1, RRM2, SIRPB1, RBM12, CHLSN, PDE10A, MLC1, PITPNA, PRKCE, NCOR2, PAX5, ANXA7, BNIP3L, EZR, CLINT1, SH2B2, SLA, COL5A2, ETS1, NME2, SOS2, PSTPIP1, ACTR3, LYN, WNT2, XRCC3, SOX11, ACTA1, STRADA, PBX2, LIN7A, TAB2, KLC2, CALD1, MED24, BMP4, SHPRH, DLG2, HNRNPU, NEFM, EPB41L2, PRDX1, TACC2, TNK2, LPP, SKI, HMGCS1, VAV1, MED13L, LAIR1, SMPD3, PRKAR1B, HLA-G, RYR1, COL1A2, SPON1, ATP1A1, HUS1, MAL2, FRMD4B, SYT7, HSPG2, LNX1, AKT2, ZFPM2, PEX14, GNA15, FXR1, GALNT7, PIGL, ZNF263, STX8, PDE1B, ATF6, CSF3R, NAPA, CACNA1A, PLCD1, RGS9BP, APLNR, SLIT2, TK1, CCDC106, PRDM1, MYO10, PTP4A2, POU2F2, PLAT, CTNND2, CCL8, HSPB2, DSP, ARHGDIA, IKZF2, WNT3A, ANKS1B, GRAP2, AGPAT3, KLC1, CCT5, ITGA4, CSTPP1, LUC7L3, CYTH2, SCOC, GPHN, TRIM27, ZMYND8, HOXA10, SYNJ2, IGF1R, SAR1A, ASAP1, NTRK3, MCM6, ATXN2, SLC25A38, SMAD7, PCYT1A, HOXC8, SERF2, ADAM28, SLC17A7, JDP2, PTP4A3, NFATC2, MET, GOPC, AGA, COL5A1, RAB40C, PDLIM1, PTBP1, MEIS1, GRID1, DGKA, PALS1, OBSCN, PTPN22, ACOT7, PFDN5, GNA11, TPD52, PRKCB, ADCY3, KIF15, DYRK1A, PACSIN1, WWP1, SGCD, AMOTL2, CDC42SE2, APBB2, SORBS1, CYB5R3, EGFR, NSD1, NME1-NME2, CD36, GATAD2B, ZHX2, PFKP, COASY, KCNJ1, ITK, SNTG2, TNFRSF10A, SLC8A1, UPP1, MTSS1, EFEMP1, NPDC1, GIPC2, NYNRIN, RAB11FIP1, FDFT1, RAI1, MUC1, RIMS2, FBLN2, NOTCH1, CSNK2B, ERBB4, BBC3, TMPO, HCFC1R1, SMURF2, CRYAB, PTPRF, TAF7, TNFRSF1A, PRKG1, SYN3, NADK, SAP30BP, IFFO1, BMPER, LY9, TAP2, MEF2D, HK1, TRIO, CDK14, CSDE1, ITGB2, SVIL, CD1D, ANKRD44, ATF6B, RIN1, MACF1, ITGB4, PLXNA4, COMP, LYST, LCP1, RARA, FIS1, EEF1A1, APBB1IP, HHIP, TNIP2, TIE1, CAB39, GALNTL6, NUB1, TCAP, ST3GAL4, COXFA4L2, CBX8, SNRPN, GNG12, PUF60, MAP4K4, EEF1B2, ATXN7, HMGA1, PIGT, CXCL5, POLR3A, TXNIP, DOCK1, TRIM9, WEE1, KCNA4, CNST, RNF111, SPAG6, NUP153, TRIM41, LIMS1, DDR1, ADAP1, BAIAP2, SRPK2, IRF2, STAMBPL1, PLA2G10, HSBP1, ATIC, TSC22D1, HOXB8, RGS3, E2F6, PDZD2, SPARC, TBC1D5, CXCR1, NR2F1, PRSS23, RAI14, ELK3, DAPP1, USP6, LRSAM1, EPS8, GHR, PMVK, SMYD3, PER2, PPP1R13L, CCSER2, HNF4A, FLNB, RUVBL1, ZNF232, ZBTB45, CDH4, ELF1, HOXB7, ZBTB38, TNFRSF10C, KRT8, PIP4K2A, TSC2, ZAP70, RNF123, LTBP3, FZD4, TP53INP1, TGFBR3, ALDOA, SOSTDC1, UNKL, RASIP1, GNA12, PKD1, ARHGEF7, RGS13, DUT, ACTB, MAGI2, NDUFAF3, STAT4, PSMB2, ITSN1, LAMC2, NME3, HSD17B2, CD34, LASP1, HYAL2, FEZ1, RARG, NLRP1, RAB27A, NMI, MAFK, TBXAS1, RB1, PKP3, ZCCHC8, GATA4, COL18A1, SND1, TAF1B, PTPRC, GNA13, MED16, HLA-DPB1, HELZ, PBX1, HMGA2, PIK3C2B, USHBP1, PARD3B, ITPR2, ESRRG, IGF2, TAL1, CFTR, PTPN6, FHL2, HMGCL, CTNNA2, TEK, TRIP4, COL4A2, GATA2, IRS1, GIT2, SEMA3C, ANO8, ARPC1B, LSAMP, SLC2A1, PRKCH, PAG1, ADRA1A, NOTCH4, NR5A2, MAP3K11, CFLAR, ACSM5, SUFU, CLTC, RALB, TLK1, TP63, MMP9, AFF1, NAV2, FMN1, RGS20, GSC, CTNNA1, ERC1, ACSM1, HIP1, SPARCL1, DGUOK, LGALS8, PDE4D, HOOK2, SOCS1, PEX10, RPS6, GALNT2, HTRA1, RERE, JAM3, NFE2L2, TNFSF13, PKMYT1, UPF2, LMO2, TMEM62, WIPF1, ALOX5, S100A8, CD80, POLR1A, FLT4, ZC3H12A, YAP1, TEC, RORA, CHRM2, ST14, PRMT1, SCTR, ADRA1B, TICAM1, TRAF3, HOXA5, INSC, GPANK1, CALB1, HERC3, ERCC4, ATF7, DAB2, HDAC4, FBXO5, PPP3CA, HDAC2, RECQL5, DEAF1, RAD52, SFN, GATA6, CCHCR1, CHRM3, RBMS1, WWTR1, ABI1, VTI1A, GSE1, RABGAP1, PSTPIP2, BCAT1, CASP8, TAF12, HDAC9, EBPL, CDR2, EBF1, CALCOCO2, ADAM12, EHMT1, ARHGAP10, FKBP2, RAPGEF5, ARHGAP15, ANK2, RAPGEF1, HLA-DPA1, RXRA, ELF2, RPTOR, ELAVL3, SIK3, CPT1B, RGMA, TLN1, ZNF581, WIPF2, SNCA, RPL4, NHERF2, APOB, DES, GRB2, PIK3CA, COL2A1, HYAL1, ITPR1, FUBP1, CASP9, ENTPD6, IL16, ABLIM1, OAZ1, COPS8, PRKCZ, YWHAZ, AQP1, CAPZB, ARHGEF2, GAPDH, CAV3, GAB1, NEU1, GAK, BCL11B, EDN3, MDFI, HSD17B12, CUX1, TP73, MSH2, NUMA1, MAML2, MTHFD1, NAGPA, ANTXR2, SPOCK1, HLA-F, XYLT1, TCHP, TNFRSF11A, TLR4, CD44, CCND3, KHDRBS2, CSNK1G1, CRHR2, CNTNAP2, ZNF709, HPCAL4, HCK, VHL, MAPK3, SMAD6, RAB17, SPRED2, MEOX2, RBPJ, SPTBN1, CD8A, GRK6, RIT1, EXOSC7, NOD1, SH2D4A, HDAC5, DPYSL2, RUNX1, RBBP6, MRPL44, CHTF18, BCKDK, THRB, RABGGTB, PANK4, RAD18, CDKN1B, NTSR1, MGAT5, ACACA, HLA-DQB1, AGRN, INPP5A, DOCK2, HLA-DRA, PC, PROCR, ELAVL1, TTC19, AURKA, PDE1A, DHX9, OSR1, SMURF1, GRK5, SYN2, SH3RF1, PROX1, NCOA1, CHRNB1, VAV3, FN1, KSR1, MYLK, ACSM3, SH3BP2, LRP5, TBL1XR1, LRP2, PPP1R17, AGTPBP1, RAB1B, DHX36, SNIP1, NRP1, MAF, PROCA1, PXN, ACTN2, ATXN1, UBE2V2, CPNE1, SCNM1, CEP55, BAHCC1, MBP, ZNF197, TNIK, FLI1, IFRD1, C19orf25, DDB1, TRAF5, FMNL2, ATG16L1, FCHSD2, ZEB2, AKT1, ENG, EPHB2, WWP2, RAD9A, SRSF2, SELE, MGST2, ZFHX3, GZMB, TEAD1, CTDSP2, C3AR1, ARRB1, RIBC2, CDC42, CDC42SE1, NFIX, HOXB3, MMP2, SQSTM1, PTPN14, PDE4C, PPHLN1, PPCDC, FZD7, IL7R, RYR2, FGFR2
Column: Table5.XLSX-LUAD-Gene_Symbol
Caption: Click here for additional data file

Genes (325): NOTCH1, SH3PXD2A, NT5E, DES, GNAO1, MAX, CKM, SPDEF, C1S, PTGIS, ELANE, RUNX1T1, FBLIM1, TSPAN4, FXYD1, ADCY3, PLCD1, F7, NID1, IGFBP4, TCF21, TRDN, ADRA1A, CDH5, S100A13, CDC25C, LTBP1, PRTFDC1, PKD1, LPP, COL3A1, TRIM9, GNAZ, CALD1, SPARC, HOXD11, PPP1R14A, CAV2, AXL, FBLN1, PDE2A, SERPING1, TEAD1, DCN, PLA2G4A, PLAU, TRIM29, S100A6, LGALS3BP, SORBS1, IFI16, LGALS1, EHD2, S100A2, HBP1, LMNA, TNNI2, CCT5, EPAS1, BMPER, ITGA1, PRKCB, GLI3, VWA1, COL14A1, A2M, RBPMS, DMPK, EDNRA, CENPF, TNNT3, VSNL1, SYNC, CAV1, SLC4A1, PECAM1, RARG, LUM, PDGFC, EFNA5, NTRK1, DST, RGS12, FGF2, MYOM2, POLR1C, TEAD3, ANXA2, DYSF, SMAD3, COL6A1, AOX1, WWTR1, KCNH2, SMAD1, S100A14, PGR, FHL2, CENPA, YAP1, SERPINB1, SVIL, ACTN3, ACTN2, COL6A3, GSN, TSLP, FLRT3, BNIP2, CACNA1H, TRIP6, TRPC4, TGFB2, CYP11A1, S100A16, PTPRB, COL1A2, ABCC9, POR, PLEC, CSNK1A1, ITPR1, CIC, FGF10, COL4A2, RGS7, NKX3-1, SNCG, FOXJ3, NTN1, PDLIM4, MECOM, COL17A1, PTGER2, GSTM2, SMC4, RYR1, ADAM19, HCK, TK1, GNG2, GFRA1, PDGFRB, RPL18A, IL16, NID2, EPHA3, EPHB1, SSPN, TIMP2, KCNJ15, MMP14, HLA-DPB1, SLC9A1, NTN4, CD74, LMO4, TPM1, LOXL1, ANXA6, VIM, GJA1, HABP4, CD48, PKMYT1, RAB38, TPM2, PLSCR4, MXI1, AHR, DSTN, CFL2, GRK5, ITGB6, RPSA, SMARCD3, CNTN1, SYNM, RND2, GATA3, ALDH3A1, FLNC, HLA-DPA1, NRG3, RACGAP1, TRIM54, KCNAB1, COL5A1, C7, TCEA2, BCL2, MAML2, SLC30A3, FOXO1, COL13A1, MAP1B, CDH11, CCDC158, SEMA3B, SPARCL1, NLRP1, HSPG2, PBX1, CNGB1, FES, MYLK, PALLD, SNRPF, PRKCA, ERBB4, ANGPT1, KRT17, EFEMP1, IGF2, HSPB6, MED1, KIFC3, SDC3, TUBA4A, WIPF1, RPL29, CTSB, AGPAT4, FST, MAP1A, RASSF5, CYBA, PRKG1, ACTA2, JAM2, GSTP1, SYNE1, ACTC1, HSPB2, PRNP, TRPC1, BMP4, FBLN5, RPLP2, FGFR2, CSTA, C1QC, SEMA3A, MYL1, EPHA7, LIPE, CNTFR, ITGA5, PIP5K1C, HGF, HLA-DOA, C1QA, XIRP1, ISL1, NCAM1, CD40, CTF1, CLU, LCAT, TGFBR3, NRP2, NAV2, ID4, EFEMP2, FHL3, GNAI2, FGFR1, NCOR2, KRT7, SORBS2, APBB1, KCNMA1, MASP1, ZEB2, TINAGL1, KY, ADRA1B, EYA1, FBN1, DDR2, GSTM4, PTTG1, RPL6, ALDH1A2, COL4A1, TWIST2, TRIM55, BCL11A, BMP5, ENO2, JDP2, SCUBE3, NRAP, PDGFRA, MED23, ARFGEF1, MATN2, ST6GALNAC2, EPHA2, HSPB8, SPOCK3, KCNJ16, CLDN11, ITGA7, ADCYAP1R1, KMT2A, GPM6A, IGFBP7, PDLIM1, MMP2, HERC1, DTNA, CD247, MEIS1, KRT15, LTBP3, TRAF3IP2, SHF, SNAP25, BOC, CACNA1C, DROSHA, ELK3, FYN, FEZ1
Column: Table5.XLSX-PRAD-Gene_Symbol
Caption: Click here for additional data file

Genes (72): ITGB2, TMPRSS6, SPTBN1, ITGAX, EPS8, WIPF1, RASSF5, MED1, SLAMF6, CAMK2A, DNMT1, LY86, HLA-F, ACVR1, IL4R, MYBPC1, CD38, RXRG, RASD2, SPINT1, TAP1, PITPNA, CD14, YWHAQ, TAB2, LAMB3, HOXA1, GNG2, TACC3, RARA, PRKCB, IL7R, ERBB3, CSNK1E, HNRNPUL1, NR3C1, STARD13, HLA-DRA, PIP4K2A, SELPLG, CORO1A, BCL2, KLF4, KCNJ2, NCF4, DOCK2, NUP98, FN1, LILRB1, IRS1, MST1R, KRT19, BBC3, CD55, DVL1, SFN, LILRB4, PSMB9, TNFAIP3, CD4, TNFRSF9, PTPRE, CCR1, CLK1, EPHB3, KRT15, DLG4, B2M, GRB7, IL16, MET, LGALS2
Column: Table5.XLSX-THCA-Gene_Symbol
Caption: Click here for additional data file

Paper: PMC8770539 (part 3 of 4)
